Paper: PMC11622621
Source: Rummagene, which extracts columns of genes from supplementary tables. Genes are given as human symbols even where the study used another organism, and not in the table's order.

Column: KONI_A_2436227_SM6697.docx-0-PE
Genes (5): CCR7 CD24 CTLA4 CXCR3 NCAM1

Column: KONI_A_2436227_SM6697.docx-0-APC
Genes (5): B3GAT1 CD19 CD38 IL7R LILRB1
